Gene lists read by software from the paper's tables and supplementary files (Rummagene). Names were converted to human gene symbols, whatever the organism studied; row order is not kept.

Genes (13): AKT1, BRAF, CCND3, CDKN2A, ESR1, JAK2, KRAS, PIK3CA, PMS2, PTEN, RB1, TP53, VHL
Column: CAM4-14-e71049-s001.docx-0-Gene

Paper: PMC12359722
